Gene lists read by software from the paper's tables and supplementary files (Rummagene). Names were converted to human gene symbols, whatever the organism studied; row order is not kept.

Genes (25): GNB3, ZDHHC7, TRAK2, PLA2G4B, CTAGE6, MAP2K3, SLC22A3, FKBP15, IGF2BP1, CHN2, MATR3, LIX1L, MAP6D1, SERPINB7, ACSBG1, KRT6A, TPO, CDKL1, CEACAM5, PCDH10, TMPRSS11E, RAMACL, ZC3H11A, GAPDH, TPRG1
Column: 12885_2025_14390_MOESM1_ESM.docx-7-Gene

Paper: PMC12125856
